Paper: PMC11965382
Source: Rummagene, which extracts columns of genes from supplementary tables. Genes are given as human symbols even where the study used another organism, and not in the table's order.

Column: 41598_2025_87556_MOESM1_ESM.pdf-0-Table_S1_The_primer_sequences_for_targets_and_GAPDH
Genes (5): CCR7, GAPDH, IL17A, IL2RG, PLEK
